Source: Rummagene, which extracts columns of genes from supplementary tables. Genes are given as human symbols even where the study used another organism, and not in the table's order.

Genes (18): CDX2, DBX2, FGF3, GLI1, HOXA5, HOXA7, HOXC4, HOXC8, ISL1, MAP2, NKX2-2, NKX6-1, OLIG2, PHOX2A, PHOX2B, PTCH1, TBX20, WNT5A
Column: 41467_2025_58554_MOESM1_ESM.pdf-24-DESEQ_DATA

Paper: PMC11972330
